Paper: PMC11039854
Source: Rummagene, which extracts columns of genes from supplementary tables. Genes are given as human symbols even where the study used another organism, and not in the table's order.

Column: fcimb-14-1386506.nxml-Table_1-Gene; Table_6.xlsx-Sheet1-Exposure
Genes (29): ADAM33, AKR1A1, APH1A, BMP4, C2, CHI3L2, COL15A1, COL7A1, ERBB3, GDF11, GDF5, GPC2, HSP90AA1, LINGO1, LMCD1, LRPAP1, LTBR, LTK, MAST2, MMP15, MRC2, NPNT, PSMA4, PTK7, RASGRP3, SERPING1, SULT1A1, TESK2, TYRO3

Column: fcimb-14-1386506.nxml-Table_2-Gene
Genes (6): APH1A, COL15A1, ERBB3, LTBR, MMP15, PSMA4

Column: Table_3.xlsx-FEV1FVC_0_7-probeID; Table_3.xlsx-FEV1FVC_0_7-Gene_name
Genes (23): AGER, AKR1A1, APOM, BMP4, CHI3L2, ERBB3, HLA-G, ITGA2, LMCD1, LTK, MAST2, MFAP2, MMP15, MRC2, NEU1, NPNT, PSMA4, PSMB10, SERPING1, SLC22A5, SLC5A11, TESK2, TYRO3

Column: Table_3.xlsx-FEV1-probeID; Table_3.xlsx-FEV1-Gene_name
Genes (36): ADAM33, ADORA2B, AGER, APH1A, ATF1, ATP2A1, BMP6, CD55, CHI3L2, COL15A1, COL7A1, EDEM2, EPHB1, ERBB3, GDF11, GDF5, GLB1, GRK4, HLA-G, HSP90AA1, IGFBP7, IK, ITGAL, LINGO1, LRPAP1, LTBR, NPNT, OPRL1, PSMB9, PTK7, RASGRP3, RYK, SMPD2, SULT1A1, TESK2, ULK4

Column: Table_4.xlsx-FEV1FVC_0_7-exposure
Genes (20): AKR1A1, BMP4, CHI3L2, ERBB3, HLA-G, ITGA2, LMCD1, LTK, MAST2, MFAP2, MMP15, MRC2, NPNT, PSMA4, PSMB10, SERPING1, SLC22A5, SLC5A11, TESK2, TYRO3

Column: Table_4.xlsx-FEV1-exposure
Genes (34): ADAM33, ADORA2B, APH1A, ATF1, ATP2A1, BMP6, CD55, CHI3L2, COL15A1, COL7A1, EDEM2, EPHB1, ERBB3, GDF11, GDF5, GLB1, GRK4, HSP90AA1, IGFBP7, IK, ITGAL, LINGO1, LRPAP1, LTBR, NPNT, OPRL1, PSMB9, PTK7, RASGRP3, RYK, SMPD2, SULT1A1, TESK2, ULK4

Column: Table_5.xlsx-SMR_pqtl_and_FEV1-probeID; Table_5.xlsx-SMR_pqtl_and_FEV1-Gene_name
Genes (5): COL15A1, LINGO1, LRPAP1, NPNT, PTK7

Column: Table_5.xlsx-TwosampleMR_eqtl_and_FEV1FVC0_7-exposure_gene
Genes (13): AKR1A1, BMP4, CHI3L2, ERBB3, LMCD1, LTK, MAST2, MMP15, MRC2, PSMA4, SERPING1, TESK2, TYRO3

Column: Table_5.xlsx-TwosampleMR_eqtl_and_FEV1-exposure_gene
Genes (16): ADAM33, APH1A, CHI3L2, COL15A1, COL7A1, GDF11, GDF5, HSP90AA1, LINGO1, LRPAP1, LTBR, NPNT, PTK7, RASGRP3, SULT1A1, TESK2
